Source: Rummagene, which extracts columns of genes from supplementary tables. Genes are given as human symbols even where the study used another organism, and not in the table's order.

Genes (894): ANXA7, COL24A1, FGF21, GDF9, PLXNA4, FGF7, DHH, MMP2, ANXA9, COL4A6, PRSS12, ADAMTS7, NTN1, SLPI, MATN1, PXDNL, PAPPA, TCHH, BGLAP, SERPINF2, ADAM28, LOXL2, COLEC12, MMP8, MUC6, INHBA, MMP3, GPC2, EGFL7, ADAM32, CCN5, INTS6L, MEGF9, COL8A1, BMP15, BMP10, SERPIND1, SEMA5B, LEFTY1, LAMB3, C1QB, LGI4, CLEC4A, TSKU, OGN, FGF16, HTRA4, P3H2, EBI3, NRG1, COL25A1, LOX, TNFSF4, CRIPTO, FLG2, ADAM8, SDC3, TNN, RSPO3, CTF1, P4HA3, CCL21, IL4, LAMC2, FBLN2, DMP1, SERPINA4, ADAMTS9, ITLN1, CXCL12, SEMA3F, MUC12, SPP1, WIF1, ELANE, BMPER, LAMA4, CSTA, LGALS9B, TNFSF18, LAMA1, WNT11, ANXA10, FGF14, GDF5, GDF3, COL7A1, SEMA4G, CCL24, ANXA1, SEMA4C, ANXA13, TNR, KERA, HYAL2, LMAN1L, FGF20, WNT2, CXCL6, HAPLN1, CSF3, NCAN, TNFSF11, ADAMTS1, TGM4, ANXA4, CTSW, EPYC, GDF2, NRG3, MUC2, CSF1, GH1, EGFLAM, FSTL3, S100G, ANGPT1, FGF19, TGFB2, LGI1, ZP1, KNG1, PLXDC2, FMOD, WNT7A, IGFBP3, FNDC7, PRG2, S100A5, CST2, NRG4, CBLN1, THBS4, IGFBP2, BCAN, MBL2, OGFOD1, ADAM30, NRG2, BMP8A, LTBP1, MFAP1, SEMA4F, OTOL1, FASLG, INSL6, BMP5, FGFBP1, SERPINB12, HMCN1, CLEC4D, ELFN2, AMELX, CCL3L3, CCN2, FBN2, SDC4, BGN, DMBT1, SFRP1, CLEC4E, IL9, SLIT3, NTNG2, TNC, COL6A3, PCSK6, BMP8B, CTHRC1, WNT4, CLEC18B, BMP1, MUC16, IL1B, CPN2, GDNF, HTRA3, OTOG, C1QTNF4, ADAM17, OVGP1, KY, ANXA8, MEGF10, ST14, COL9A2, CCL19, VEGFC, SPARC, F13A1, IFNB1, CTSH, GPC3, CRISPLD1, THBS3, COL14A1, COL26A1, VCAN, GDF1, FGF18, ADAM7, WNT6, COLQ, NPNT, WNT8A, COL9A3, MATN4, SERPINB10, TNFSF12, NTF3, PDGFB, COL18A1, CLEC2D, EGLN1, LGALS2, CLEC1B, ADAMTSL5, PLXNA1, COL23A1, A2ML1, PLXNB3, TNFSF8, FGF2, TNFAIP6, RSPO2, ADAM21, NYX, DSPP, MMP17, TGM3, PRG3, HYAL4, VIT, TECTA, SPAM1, MST1, RSPO1, PODN, TLL1, SFTPA2, COL12A1, FGB, LAMA2, MMP20, HHIP, IMPG2, LTBP2, ADAM23, SULF2, PLXNC1, LGALS12, LTB, COL6A1, COLEC11, MUC17, EGFL6, SERPINI2, FSTL1, NTNG1, CLCF1, EFEMP1, IL24, CTSS, WNT3A, CSTB, ADAMTS17, C1QL1, ANXA3, MMP25, C1QTNF7, FGF13, GREM1, ADIPOQ, INSL3, HYAL3, LTA, PRSS1, F2, TGM1, MEGF6, LAMB4, WNT8B, FGF4, TIMP4, ELN, SERPINE3, REG3G, CCN4, CCN6, LGALS14, IL19, EMILIN3, MMP1, COL4A4, CLEC3A, PGF, VTN, ADAMTS8, C1QTNF3, SMOC1, TGM6, NTN4, FCN3, LAMA3, PLOD3, DPT, IMPG1, SERPINB7, MFAP2, IL2, REG1B, COL21A1, SEMA3G, MEPE, ANGPTL2, CHADL, MMP7, HAPLN4, INHBE, CST5, FGF10, COLEC10, SFTPA1, CSHL1, HPSE2, SFRP4, MFAP4, COL5A1, C1QA, SERPINA7, IL5, ANOS1, FBN3, SFTPB, NDNF, IL17F, CST7, WNT10A, SERPINC1, HABP2, CXCL3, PLAT, BMP3, FAM20C, COL20A1, SLIT2, SHH, CLEC14A, PAPPA2, ANXA2, THBS2, TMPRSS15, SERPINB9, ADAMTS6, IL25, IGFALS, MUC4, CLEC4G, COMP, ANGPTL6, TPO, SERPINB13, HMSD, ANGPTL7, FGF6, CLEC3B, SERPINB8, CLEC2B, ADAMTS14, TECTB, ANXA8L1, CPAMD8, S100B, SERPINA12, FGF17, LGALS9, INHBB, PLXNB1, SRPX, PCOLCE, CTSV, C1QTNF2, TNFSF14, SERPINF1, EMILIN1, ADAM29, INHBC, FGF1, COL8A2, ELSPBP1, CLEC2A, CST6, PDGFD, ADAMTS5, ADAM11, MMP16, EMID1, BSPH1, GDF11, MEGF8, IGFBP4, COL1A2, CLEC12A, INHA, COL4A2, SERPING1, VWC2L, WNT5B, FBLN7, IGFBP7, IL7, GRIFIN, PRG4, KITLG, SULF1, SEMA3C, CTSZ, COL4A3, OMD, TGFB3, IHH, GPC6, ARTN, EFEMP2, KCP, HBEGF, SERPINI1, PLOD2, BTC, CLEC17A, CST9L, CFC1B, CST9, SEMA3A, SPOCK3, FGF12, WNT5A, PSPN, TNFSF10, SERPINE1, IL10, ADAMTSL1, IL36RN, WNT7B, COL9A1, CRIM1, COL15A1, MMP13, TGM2, COL19A1, VEGFA, HGFAC, MUC5AC, GDF7, ADAMTS4, HRNR, NELL1, TINAGL1, SCUBE3, ITIH4, MUC7, OSM, EPO, COL1A1, PLOD1, REG4, CTSC, FREM1, AGT, CCL17, ADAMTS15, COL5A2, F10, MUCL1, IGF2, HCFC1, LAMB2, COL16A1, FLT3LG, AMBP, GPC5, SEMA5A, ADAM20, THSD4, VEGFD, IFNK, SEMA6A, CXCL8, SEMA3E, CHRDL2, GDF10, ADAM15, EPGN, EMCN, LTBP4, SPON1, ANGPTL4, IL6, FGG, SFTPD, VWA3B, SDC2, PCOLCE2, CBLN4, CLEC12B, P3H1, SERPINA1, LIF, C1QTNF5, COL13A1, NID2, NTN3, EREG, TIMP2, SERPINB1, CLEC6A, EGLN2, NGLY1, IL1RN, LGALSL, VEGFB, INSL5, LGALS4, FGF23, LGALS9C, COL22A1, FGF5, ADAMTS18, LPA, MMP15, HMCN2, A2M, MASP2, FN1, MEGF11, ADAMTS3, ANXA6, CTSD, SDC1, WNT16, C1QTNF9B, TIMP3, ADAMTS2, IBSP, SEMA6D, CHRDL1, EDA, PTN, LTBP3, SEMA6C, IFNE, BMP4, S100A4, MMP23B, MSTN, PCSK5, CLEC5A, CFC1, FBN1, PLXNA3, SLIT1, S100A10, SNED1, ADAMTS10, SEMA6B, CHRD, SEMA3D, P4HA1, BDNF, CTSB, NRTN, SERPINA3, COL11A2, HSPG2, MMP10, ECM2, OIT3, RELN, SFTPC, CLC, FGF8, SPARCL1, ADAM2, FGF9, THBS1, IGFBP5, S100A14, TSPEAR, ADAMTS20, ADAMDEC1, GPC4, INS-IGF2, LGALS1, ANGPTL1, GAS6, LOXL3, COL6A5, COL6A6, HPX, P4HA2, SCUBE1, LGALS8, IGF1, LGALS13, LRG1, CNTF, LAMB1, FST, FRAS1, SEMA4B, COL2A1, ADAMTSL2, IL17A, P3H3, CLEC18A, BMP6, CLEC2L, ANGPT2, IFNG, AGRN, GDF15, IL15, ASTL, CTSG, WNT1, FLG, TNXB, HPSE, CX3CL1, SPOCK2, IL20, PLG, FGF22, MFAP5, SRPX2, INS, CBLN3, GPC1, PLAU, SERPINH1, SPOCK1, SERPINB2, MUC5B, MMP28, FCN1, HTRA1, FAM20A, MMP9, AMBN, EGLN3, COCH, AMELY, FGL2, WNT9B, FGFBP3, VWF, CRISPLD2, COL6A2, ADAMTS12, ECM1, PDGFA, CTSL, SEMA7A, ANGPTL3, WNT9A, MMP14, CCL13, DCN, LOXL1, CSTL1, CSPG5, FGL1, ANXA11, CTSK, NTN5, CCBE1, IL22, CHAD, FBLN1, BMP7, PLXNB2, CLEC7A, PLXND1, IL12A, LUM, S100A9, NODAL, HGF, IL17C, SERPINA9, PRELP, SERPINA2, CST4, PRL, FGF3, MMP19, NTF4, F12, VWCE, WNT3, CRLF1, VWA1, CRHBP, IL18, CST1, MFGE8, HCFC2, REG3A, AREG, ASPN, CLEC4M, PAPLN, ZP3, CST8, PF4, TGFB1, CCL5, FRZB, PRSS2, TGM7, LAMA5, RSPO4, CTSO, TLL2, CCL22, SEMA4D, OGFOD2, VWDE, TNF, WFIKKN2, SMOC2, CBLN2, MMP11, IFNA4, CRELD1, CILP, EYS, SERPINA5, WNT2B, THPO, TIMP1, ANGPT4, LGALS7, SERPINB3, MMP24, TGFA, MATN2, CST11, PIK3IP1, CLEC4F, COL11A1, IL16, C1QTNF1, CXCL10, VWC2, MUC19, C1QC, CLEC4C, SVEP1, SERPINB6, LEFTY2, CTSF, COL3A1, IL1A, COL17A1, ANGPTL5, SERPINB4, COL27A1, SFRP5, CRELD2, MMP21, TNFSF13, EGF, F7, IL34, GLDN, FGFBP2, TNFSF15, ADAMTS16, ADAM10, IGFBP6, HAPLN2, TGFBI, WFIKKN1, FGF11, WNT10B, ADAM22, SEMA4A, CTSE, AMH, ACAN, FREM2, SPON2, PXDN, OPTC, HRG, CCL11, TINAG, CLEC9A, CST3, CSF2, ADAM12, SERPINB11, CD209, TNFSF13B, CLEC10A, S100A6, GDF6, CXCL14, ANXA5, SERPINA6, EGFL8, EDIL3, BMP2, IL12B, FAM20B, CTSA, PDGFC, PLXNA2, NELL2, CD109, CCN1, MMP26, SEMA3B, SERPINA10, TGM5, CLEC11A, MEP1A, SERPINE2, COL10A1, ADAM33, ADAM19, C1QL3, NID1, ISM1, FBLN5, LAMC1, CRLF3, REG1A, CCL2, CLEC1A, MMP27, LMAN1, IL17B, S100A1, COL5A3, CCL25, S100A8, CCL1, POSTN, SERPINB5, COL4A5, MDK, NGF, SCUBE2, FCN2, MASP1, LEP, COL4A1, EMILIN2, MEP1B, F13B, MATN3, ADAMTSL3, MMRN1, HYAL1, SERPINA11, CXCL13, LGALS3, ZP2, BRINP2, ADAMTS19, IGFBP1, VWA2, AEBP1, MMP12, PRSS3, SFRP2, XCL1, LOXL4, FGA, ADAMTS13, LAMC3, ELFN1, MUC1, ADAM18, IL13, IL23A, ADAM9, MGP, ADAMTSL4, P4HTM, CSPG4, F9
Column: mmc13.csv--Predicted_human_ortholog
Caption: three additional mammalian species (Bos taurus (cattle), Rattus norvegicus (rat), Canis lupus familiaris (dog) (**Supplementary Table 3**)  Supplementary Table 3The combined phenome for all genes across species which could be successfully mapped by orthology to members of the human matrisome

Paper: PMC7852310
